Paper: PMC13703789
Gene lists read by software from the paper's tables and supplementary files (Rummagene). Names were converted to human gene symbols, whatever the organism studied; row order is not kept.

Column: FEB2-600-3106-s002.xlsx-C-term_significant_hits-Gene_names
Genes (72): AASDHPPT ACADSB ANKRD27 ATG13 ATP6AP1 ATP6V0A1 ATP6V0A2 ATP6V0D1 ATP6V1E1 BLOC1S1 BLOC1S2 BORCS5 BORCS6 BORCS7 BORCS8 CCDC97 CLCN7 DEPDC5 DMXL2 ECE1 ELOA FAF2 FAT3 FLOT2 FNIP1 HMCES KIF1A KXD1 LAMTOR1 LAMTOR2 LAMTOR3 LAMTOR4 LAMTOR5 MRPS16 NCBP3 NDUFA5 NISCH NPC1 NPRL2 PIP4P1 PLD1 PLEKHG3 POLR1G PPP4R3A PROSER1 PSME3IP1 QSER1 RCN1 RPP14 RPTOR RUFY3 SERPINH1 SGF29 SLC25A20 SLC38A9 SMCR8 SNAPIN SNX3 SPRYD7 STARD3 STX12 TANGO6 TASOR TMPO TRIR VIRMA WAPL WDR24 WDR7 ZFYVE26 ZGRF1 ZMYM4

Column: FEB2-600-3106-s004.xlsx-N-term_significant_hits-Gene_names
Genes (72): ARFGEF3 ATP6V0A1 ATP6V0A2 ATP6V0D1 ATP6V1B2 BLOC1S2 BORCS5 BORCS6 BST2 CLCN7 DEF8 DEPDC5 DMXL2 ECE1 ELOA ESS2 FAM135A FNIP1 FYCO1 GPATCH4 GSE1 KIF1A LAMTOR1 LAMTOR2 LAMTOR4 LAMTOR5 LEMD3 LRRC42 LYST MIOS NISCH NPC1 NSD2 PI4K2A PINX1 PLD1 PLEKHG3 PLEKHM2 PLEKHM3 PRMT2IP PRR14L RAI1 RPTOR RRAGC RUBCN RUFY3 SEH1L SGO2 SMCR8 SNAPIN SNX11 SNX3 STARD3 STX12 STX7 TASOR TMPO TRIR TSC1 VAMP3 VAMP4 VAMP7 VTI1B WAPL WDR24 WDR41 WDR59 WDR7 WDR91 ZFYVE26 ZFYVE9 ZMYM4
